Paper: PMC11166281
Gene lists read by software from the paper's tables and supplementary files (Rummagene). Names were converted to human gene symbols, whatever the organism studied; row order is not kept.

Column: pgen.1011301.s012.xlsx-Table_E-Unnamed_2
Genes (519): ASPM, IER5L, LYZ, GPI, OLFML3, C8orf34, LTC4S, FAM114A1, COL12A1, ADAMDEC1, VEPH1, FERMT1, EFEMP1, RGCC, HDAC9, TBX15, KLF6, SDC2, ADAM12, MUC15, ANGPT2, KIAA1217, C11orf97, SFTPD, NDST1, TK1, CFD, DYNLRB2, CHST15, NAPSA, ACER2, GREM1, C14orf132, CEACAM1, SPINK1, SLPI, PDE1A, C1QB, THBS2, EGLN3, OSBPL10, FRAS1, MET, DENND3, MYOF, CIBAR2, ANKRD22, ADIRF, NREP, TTC39C, DNAH8, CYP4X1, ZC3H12C, TCIM, CAV2, SCD5, MGAT5, CENPF, DNAI2, GJA1, COL4A5, SGPP2, LDLRAD2, BICDL1, RSPH4A, TBC1D4, ANKRD66, JPT1, SULF1, DLC1, C10orf67, FAM216B, MYO1B, RETREG1, ARHGEF40, SUSD2, NRXN3, RASGRF1, TUBA4B, ANKRD29, TUBA1A, TRHDE, HSPG2, COXFA4L3, UCK2, ST3GAL6, PITPNC1, ANXA3, KSR2, CRABP2, RGS16, SGCG, CCDC170, COL6A3, GSTM5, RAMP2, FBLN2, ARHGEF26, NUAK1, MAL, PALM2AKAP2, PLA2G1B, ITGA11, UPK3B, PARD3, GPR183, ECRG4, MNS1, COL3A1, CFL2, LMO3, CLDN18, TMT1A, BACE2, MTCL2, USP31, PCYOX1, AGER, PAFAH1B3, MYOCD, UBE2E1, LAMA4, MECOM, SFTPC, HMGB3, PYCR1, MARCKSL1, WDR38, SCIN, CDKL5, LRIG1, LDLRAD3, COL11A1, SPP1, PLOD2, CP, CBLC, MAPK1, CD59, KCNJ2, RGS10, KPNA2, ACSL1, GOLM1, SEMA5B, COA6, CCT6A, DYDC2, CLDN4, RBM20, TENM4, CPNE5, SNX9, SIPA1L2, SLC6A6, IVNS1ABP, PDE4D, PLEKHG1, GPC3, RP1, SEMA5A, SPARC, B3GALNT1, RASSF8, FHL2, INSR, TRAF5, NSMF, TIMP1, PDPN, CACHD1, JAG1, MAL2, SUSD1, CCL21, DCN, FILIP1, CFAP126, S100P, WNT3A, CLDN3, CFAP73, ROBO1, PLA2G4A, CDHR3, APLP2, MGAT3, MYL9, EPHB1, AKR1C3, FABP4, MTUS1, ARHGAP40, GPRIN2, TMC1, GGTLC1, EIF3H, TNFRSF10A, RNF152, CYP4B1, TUBB6, CYYR1, SGIP1, PIERCE1, NHS, TMEM178B, FSCN1, ELOVL2, CLEC12B, ADRB1, SEPTIN11, DGKI, KRT8, GKN2, ROR1, VEGFD, CCT3, SDC1, SLC39A8, AQP4, KCNQ5, NPNT, CAV1, SFRP2, RSPH1, LPGAT1, GPR141, MROH9, RGS1, ASPN, SLC4A7, CACNA1C, ATIC, FSTL4, PLAC8, MYO5A, MYH10, CPE, LIMS2, TSPAN8, TPPP3, SCAMP5, PLA2R1, FAM229B, DDIT4, HSD17B6, TMC5, ICA1, GOLGA8B, RNF217, KIAA0408, CTHRC1, NEURL1B, ARHGEF28, C6, MATN3, RAB25, PKDCC, WFDC2, PLD1, CFAP144, CCBE1, LGALSL, GRAMD2A, RDX, CAT, CDH1, HHIP, CACNA2D2, MYO1E, IL7R, CHRNA6, FBLN1, NDNF, FSTL1, PGM2L1, FGFR4, DENND1A, JSRP1, CFAP276, MYO1D, MICAL2, DIAPH3, NEBL, ADRB2, PLEKHA6, COL1A2, DRC11, GDF10, GEM, PPP1R14B, TMPRSS4, CHSY3, IFI16, CD14, HACD4, PHLDA2, FRY, CFAP52, SFN, ARL4C, FAM78B, LGI3, NFIX, CABCOCO1, TPX2, KCNE3, ENKUR, FLRT3, IGFBP3, PLA2G4F, TMEM109, XKRX, TOX3, CSGALNACT1, COL5A1, DUSP4, COL10A1, RASGRP3, PON3, TNK2, FBXO32, ATP13A4, IL1RAPL1, RIIAD1, MMP28, LAMC1, P4HA3, SLC45A4, LIMS1, MYO5B, LHFPL6, EPB41L5, ITLN2, SNCG, ABCA8, CEACAM5, FERMT2, ADAM28, DNAI7, GATA6, FBP1, MMP11, EZH2, VSIG2, GGCT, OTUD1, SMIM22, CFAP90, VAMP5, ARHGAP31, IGFL2, WFS1, BZW1, MDK, NOTCH3, PLCB1, CEACAM6, TFPI2, HEG1, OMD, SPATA18, GRM8, MMP12, ZNF532, ROS1, CCN2, AGR2, ITPKA, INHBA, HORMAD1, CXADR, CLDN10, SPDEF, RAI14, MROH6, MORN5, CAPSL, LRP4, STX11, TP53I11, GAS7, SLC12A7, ETV5, FGF13, KIF26B, DDAH1, RAB42, SPMIP6, OSBPL3, DRC12, OR14L1, RRM2, FHL1, TNXB, TSPAN13, ZMYND10, NME1, C11orf96, HBEGF, FOXA1, SNTN, TSPAN4, ZNF217, SPAG8, GMDS, SV2B, HS6ST2, SKAP2, INPP4B, AOX1, SPEF1, PCOLCE2, STK39, HOXD3, WDR49, IRAK2, NKX2-1, SLC19A1, ANO6, NEK10, DPP10, EMB, KCNQ3, ASPG, ESM1, RAB30, FZD5, TGFBI, HECW1, CLXN, RAB31, ABCC3, DEPTOR, PARD6B, BOP1, PDLIM2, CD52, EBF1, RUNX1, PPIL6, PABPC1, CXCL2, SOCS3, EMP2, COPA, CA2, PTPRE, TOGARAM2, CFAP92, SH3PXD2B, MINDY2, ID4, TENT5B, CCDC78, FTH1, FBLN5, UNC5B, DCAF13, KCNN3, ENC1, IGFBP7, MUC21, C12orf42, PTPN21, MAB21L4, P4HA2, PTGES, CCN3, GPT2, CA4, ZNF563, GRHL2, PAPSS1, FCRL5, PHLDB2, TMEM156, FADS3, RBP5, CHD9NB, ADGRL4, INAVA, EDNRB, IGSF10, NID1, NPM3, SUGCT, GPR39, PLS3, EPCAM, ARHGAP24, SRP9, E2F3, GSDME, SYNJ2, SERPINE1, WIF1, SEMA3B, DHCR24, MMP2, CYBRD1, CPB2, CDA, FAP, SMAD1, ZEB1, C1orf87, RCC1, HS3ST2, ITGA1, COL1A1, CSF3, ERG, RERG, CXCR4, TNNC1, GPR27, SACK1A, ABCA12

Column: pgen.1011301.s012.xlsx-Table_F-Unnamed_2
Genes (1046): C3orf52, ACADL, MAGED1, KLHL5, EML5, SRGAP3, KCNQ3, MPZL1, CLDN10, RCSD1, CFAP46, SMIM22, TSC22D1, RBM23, PSMG3, H1-3, STARD13, SNTG1, PODXL2, PTPRQ, FGR, NUDT17, TMEM64, XKR6, TMEM184A, FAM111B, SPC25, NFATC3, LHFPL3, ANXA8L1, ANKRD46, P2RX1, PNP, ARMC2, TSHZ3, SYT15B, RFX2, TESC, PKD2, GJA1, ADAM17, B3GALT1, UHMK1, PARD3B, ENTREP1, SERPINA1, CUX2, AP1S1, KIF17, AKR1C3, CTHRC1, MBOAT2, PPP1R3B, HEATR5B, TTC6, MTBP, TCF7L2, AGAP1, INHBA, RAPGEF3, CACNA2D3, KIAA1755, IL17RD, CNTNAP5, PACRG, ST18, RHOBTB3, RETREG1, TMEM132C, SDHC, TMEM212, CRACD, FHAD1, SACK1A, TCERG1L, ATP2B1, AOX1, TMSB10, LMO2, NOVA2, FANCF, SMUG1, ATP1B1, FOSB, ARK2C, LOC102723475, RGS16, SDCBP, PTGFR, CFAP58, IL34, CST3, IQSEC3, ZNF385D, COL1A2, RNF144A, GPC3, CDC42SE1, AKR1C1, PEAK1, PCYT1B, PRKAG2, TUBB6, C1orf87, CD80, ROBO4, CAV1, OTUD1, CHRM3, MROH6, PLA2G7, LRBA, TBX15, KCNA4, SAMD12, SLC44A1, DUOXA1, NBPF15, PDE7A, KRTCAP3, CDC14A, EPS8, FSTL4, BTNL9, E2F3, MAPK4, FGF2, ICA1, UNC5B, ITM2C, AHNAK, CSF3, PPARG, ERBIN, PKDCC, CFAP210, IGSF1, LRRC4C, DENND3, CCND2, ACBD6, QTGAL, MTSS1, HBEGF, PTK2, SH3GL2, ABI3BP, IQANK1, PDE1B, C5AR1, APP, RASGRF1, TPPP3, PLXNC1, ELMOD1, AHR, LGSN, ASPM, METAP2, ACP6, PHKA1, OSBPL11, RAMP3, RNASE1, VOPP1, CBX2, APBA2, JAG1, GPT2, MDGA1, TMEM238, SCCPDH, F11, ARL4C, CXCL3, KLF2, HS3ST2, RHBDD2, PARD6G, ANKRD33B, NUF2, NOX4, C1orf53, AUH, H2BC5, DDX27, ZMYND10, SLC45A4, FAM3C, KLHL12, NTRK3, LAMP3, DPP6, YAP1, DNASE1, DGKI, BABAM2, SEMA4A, B3GNT5, IQGAP3, LRRC74B, DNAH14, TSHZ2, SUGCT, SHANK3, NOTCH4, RIC3, RPS16, NDRG4, RO60, NCKAP1, TRPV2, LDLR, AGER, A2M, OASL, ST8SIA6, RASD1, MOGAT1, HDHD3, SAMHD1, WNT3A, USP2, GPATCH11, EDNRB, ATP13A5, TUBB3, CHD6, RRAD, ANXA8, PDLIM1, FAM107A, TLCD2, GRB10, ANKRD1, LTAP1, CENPV, ROS1, STX11, NPL, TRIM2, ARID5A, TECTA, GLDC, RSPH10B2, TSKU, ENC1, PALMD, VEPH1, COA1, BUB1B, CARD11, HID1, ADM2, GPM6A, VASP, RRM2, VPS45, LSAMP, RTKN2, LMNA, SELENBP1, ADAM12, FABP4, ESM1, WFS1, PLEKHA6, BTNL8, PTPRS, CCDC13, HSF2BP, POR, SYT15, PAMR1, ZC3HAV1L, NRXN1, PRKCA, HIF1A, CASZ1, PDE1A, LAMTOR2, DNAI2, POLR3C, APBB2, CCDC60, ARHGAP45, CPEB1, APBA1, CCL24, L3MBTL4, CDC42BPA, KDM5B, PIGM, FBLN2, RASGRP2, FABP5, SLC67A2, CHST15, GEM, BMP1, HRK, TRHDE, SFT2D2, DCDC1, PNPLA6, SIPA1L2, SPP1, GPHRB, RBM12B, WDR49, AGBL1, MYO1D, LRRC20, FNIP2, MFAP3L, KCNJ5, RASSF8, ATF3, FCRL1, MAP6, OCIAD2, ZBTB41, PURB, RANBP17, KCNA3, PALS2, STOM, MEX3A, CLNK, DDX60L, DUOX2, BGN, EMP2, METTL8, PGCKA1, PKHD1L1, AGR2, IL2RA, SLCO3A1, LCAT, WIF1, EGFR, TOX3, ZNF696, MATK, MAP3K15, TOP2A, EIPR1, FGF7, ZNF292, APBB1IP, DOCK4, BTK, R3HDM1, CEP44, GRAMD2B, CCDC150, OSCAR, GALE, NOSTRIN, GRID1, PHF14, ABCA3, KDM6B, ANKIB1, HOXB3, NTM, DLEU7, OVCH2, FLAD1, GLIPR2, ATOSA, SNUPN, CYP1B1, MORN5, SFMBT2, PSTPIP1, RPL23, EPHA4, PLIN4, YBX3, MACROD1, ACSS3, PKP4, PABPC1, TRAF5, LMTK2, DENND2C, SYT1, DOK2, ST6GALNAC6, GSDME, MMP16, NCOA2, TMPRSS4, DUOX1, VPS37C, SLC6A6, GPR39, AHCYL2, GFPT2, CES1, SAFB2, NXPH1, CAVIN1, SLC27A6, PLCL1, DIO2, SCARF2, MAFF, CLSTN2, PSD3, HPGD, OTUD7B, MNX1, ARHGAP40, CCDC141, DTYMK, RAD54B, SLC6A4, ADCY8, REEP1, RORA, SCARF1, TBL1XR1, HMGB3, KLHL29, JDP2, BMPER, SPAAR, ARAP2, SDC2, ZC3H12B, BMP2K, FNBP1L, TIMCC, DAPK2, GLRB, FBP1, BCL9, STK3, PRKCG, ERBB4, HECW1, TMEM79, SLC16A9, SLC22A3, P3H4, SH3GL3, GUCY1A1, SLC27A3, HBA2, GUCY1A2, COL18A1, ITGB1, MS4A6E, PHEX, SIRPB1, BRD2, NBEAL1, DTL, RND3, COL3A1, DIP2C, SEL1L3, SOX4, PAWR, NSL1, GRIP1, TMEM47, KIF26B, NAV2, UPK3B, STXBP6, C10orf67, LOXHD1, ACACA, PITX2, ITGA5, RS1, IGSF10, MRC1, IL7, BCO2, SERPINE2, WWC2, CBFA2T3, ASPA, RIMS2, ADAMTS14, TMEM74B, PHKB, SOS1, GAS7, SESN1, GNGT1, NTN4, RGR, PLEKHA8, SLC6A13, ZC3H12C, TREM1, DENND1A, TPCN1, ST3GAL2, KCNIP1, PER1, KANK3, NLGN1, SNTG2, CCND1, CACNA2D2, ATIC, ERRFI1, FSTL1, DRC7, DCC, SCN1A, CSMD1, FGF10, ALDH1A3, COL1A1, ABCG2, PYGO1, TMEM87B, KCNT2, HAS1, TTLL9, SGCG, PLIN5, DMBT1, SERPINI2, TSPAN5, EML1, DNAJC6, PVR, PIR, BRIP1, NREP, ADAMTS15, SLC24A2, ANGPT2, ANO7, HOPX, CDH23, RGPD8, FMO2, MERTK, ADRA2A, GMDS, MYL9, UCHL5, SLC19A3, RYR2, POTEG, KCNN3, CENPK, RPS11, CLIC5, SCIN, ZFP36L1, RBFOX1, PEG3, NPR1, LMNTD1, MARCHF4, ONECUT1, MYO10, RPL8, DNAAF1, TMEM182, TEF, SFTPD, RBBP8NL, CAT, RRP12, DYSF, AMPD3, STXBP2, LPL, CXCL2, FAM181A, ARRDC4, PPP4R4, EGFL7, HMOX2, CAVIN4, SMYD3, NAALADL2, SCYL3, MZT2A, ADTRP, S100P, ARHGEF11, SH2D4B, SPACA6, CBX4, DLG2, TMEM150B, COL4A1, SEC14L3, CTIF, CDKL5, AKR1C2, ST6GAL1, MGST1, RNFT1, HS6ST2, RALGPS2, HS6ST3, ANKRD10, GRIK4, CSRNP1, PPM1E, NEDD4, PRR36, GCNT4, TTC39C, TCIM, PLAC8, DNAH9, NECAB1, DDIT4L, ST8SIA4, MTUS1, AASS, DACH1, AMOTL1, EDA, TDRD9, PDPN, KIAA2012, DRC11, USH2A, ZNF790, TRMT6, ENAH, PLEKHA7, ITIH5, EFHD2, SRPK2, LPAR1, SLC16A14, SGMS2, SPINK1, PRKCQ, PTPRE, C12orf42, JAM3, EPB41L3, SCAI, PROM2, SLC2A1, COL4A6, ABCA1, LPGAT1, TDRKH, NFIB, HEG1, LACTB2, FA2H, TGFBR3, VWA3A, FAT3, DZIP1L, SELENOP, AFF3, ARHGAP12, ADGRA3, NQO2, CACNB4, SKAP2, IL6, CEBPD, CYP4B1, LUM, OLR1, SPTB, DCAF6, LIN7A, PDLIM2, TOX, ABCA5, MARCO, TENT5B, GTF2F1, EPC1, FRMD4B, HK3, IL1A, MCEMP1, ADGRE1, SCD5, CFAP70, FBLIM1, FKBP14, SYNE3, NCAPG2, FHL1, SLC39A8, C3, LMOD3, TMED3, NEURL1B, C14orf132, EPHB6, TEDC1, TMEM106B, CD276, TMEM167A, FKBP10, PLCB1, KLF4, MSRB3, AQP7B, CATSPERD, TTN, ELK3, RPS6KA2, CPE, FARP1, FABP6, ANLN, ZNF251, LIMK1, MCM4, CYP4Z1, ITLN2, ARHGEF6, IARS2, PLA2G4F, GPSM1, LIMS2, SFTPC, IL20RA, CABYR, EHBP1, GAB3, MBD5, GPR155, EZH2, PDE8B, VWF, ACOT11, MORC2, TSEN2, CRIP1, NRGN, GRTP1, ZNF704, MAMLD1, DPM3, IER5L, SOBP, SHISA9, SLC7A11, ITGA1, TMEM53, CEMIP, IL1B, STK39, EDEM3, SRP9, TSPYL2, ESRP1, RHOJ, TNFAIP2, RALA, CYB5R3, EFNA4, EPHA6, NAA38, PRLR, LHFPL5, TNXB, SLC7A7, HJURP, TMEM163, ARL13B, CCSER1, CLDN18, PPP1R12B, RSPH4A, MME, AKAP14, MXRA5, LRRC36, SLC16A3, LPCAT2, ID4, PAPOLB, RUNX1, RADX, RALGAPA2, GRHL2, MLF1, SYT17, IGFBP7, FGFR2, RGS6, NTMT1, IRS1, CD2AP, LZTS1, SLC16A7, METTL13, SPRY1, MIPOL1, CPLANE1, KLHL6, USP44, FAM89A, ABCF1, MGAT3, CMKLR1, TMEM255A, HERPUD1, ARHGAP6, RFX8, CATSPERT, GLDN, GLRA3, LDB2, ABCA10, RTN4RL1, STYK1, TBC1D16, ELF4, PLK3, RICTOR, FBXO32, CPNE7, CARD14, LRRC69, MGAT4C, ERBB3, NCKAP5, PCBP3, TENM2, RGL1, FRMD5, FAM13A, PLA2G4A, SLC44A2, CENPF, SWT1, ZNF217, BNC2, CD101, COLQ, RGS1, DNAI7, ZPBP, ENPEP, SLC17A9, IL1RAPL1, RADIL, SLC5A9, TIRAP, TENM4, MKNK2, ATP8B4, GYPE, WDR12, NRG3, ANXA5, UQCC2, GOLGA7B, ETF1, RGCC, MCMDC2, H1-0, ROPN1L, DMD, ZNF487, TTYH3, TCF4, ZDHHC18, ENPP2, PMS1, JPH2, CYP4X1, RPL28, SLC39A10, HSPB8, CD46, ENTREP2, SLC12A4, ANO5, ADGRE5, SLC2A3, SPTBN1, VEGFA, FERMT1, DNAH6, AWAT2, ADRB2, KIT, EPRS1, MYO7B, COLEC12, PYCR1, MAP3K14, MEF2C, SLC26A3, SFXN1, IGSF9, MEST, RIN2, MCM6, ATP10A, SCNM1, EFNA5, CHMP1B, SPOCD1, DIPK2A, POSTN, HMSD, PDZD4, TRIM71, KCNMB4, MARCHF3, WWP1, IQCN, KCNE1, ISM1, CCBE1, IL16, CD5L, CLASP1, TMTC4, LRRK2, GAS6, ATP8A1, MARCKSL1, ADAM28, SLC18B1, MDK, PPFIA4, CEACAM6, RPL18, FUT2, SSC4D, DSCAM, TANC1, KCNS3, SLC39A11, POLE2, SYNJ2, FAP, CACNA2D1, BTBD19, CREB3L2, CEACAM19, IFFO1, FAAH2, OSGEPL1, VSIG2, BICD1, CYB5R2, WASF3, COL12A1, ACVRL1, RBFOX2, NUPR1, NEXN, VAT1L, MYADM, CD99L2, CA4, CYGB, TAGLN, ANO4, ARHGEF26, ZBTB7C, NFE2L3, LEMD1, GATA6, CBLC, XYLB, VNN2, AOC3, INPP4B, ST6GALNAC5, TACC1, DDO, FOSL1, NOS1AP, XRCC2, AURKA, CYSTM1, ANO2, BLM, CRTAC1, VWDE, SLC19A1, SLC9A9, SMG5, MAP3K3, PRRX1, TAMALIN, H2AC6, TMEM63A, PAQR5, ERG, HCK, MYC, NOXA1, EYA2, NECTIN4, CD84, SLC25A33, PPP1R14B, TRPM2, ZNF124, ASPG, ALDH18A1, TMPRSS2, TTC13, COL4A2, ZNF507, CALN1, ABCC3, MMP19, ATP10D, ADAM15, ZNF385B, RNF145, ERCC1, LGR4, PKNOX2, SETDB1, CERS6, TNFRSF11A, TSNAXIP1, RBIS, DIPK2B, GOLM1, NAT9, LAYN, SPI1, NCALD, PAFAH1B3, UTP25, RARA, WNT7A
